Paper: PMC5816705
Gene lists read by software from the paper's tables and supplementary files (Rummagene). Names were converted to human gene symbols, whatever the organism studied; row order is not kept.

Column: v1.xml-Table_1-Protein_Name
Genes (8): BLOC1S3, BORCS7, BLOC1S1, BORCS6, BLOC1S2, BORCS5, KXD1, BORCS8
